Paper: PMC11891485
Source: Rummagene, which extracts columns of genes from supplementary tables. Genes are given as human symbols even where the study used another organism, and not in the table's order.

Column: fpubh-13-1463900.nxml-Table_1-Code
Genes (7): C2 C3 C4A C5 C6 C7 PLEKHM1
